Paper: PMC8047479 (part 2 of 3)
Source: Rummagene, which extracts columns of genes from supplementary tables. Genes are given as human symbols even where the study used another organism, and not in the table's order.

Column: Table_1.xlsx-Sheet4-Unnamed_82
Caption: sets related to mitochondria and 1571 unique genes were ultimately screened as Mito-RGs ( **Supplementary Table 1**)  Click here for additional data file
Genes (7): TOMM34 UQCRHL IBA57 MT-CYB TAMM41 NDUFV2 MALSU1

Column: Table_1.xlsx-Sheet4-Unnamed_83
Caption: sets related to mitochondria and 1571 unique genes were ultimately screened as Mito-RGs ( **Supplementary Table 1**)  Click here for additional data file
Genes (7): DHFR2 MT-ND1 CKMT1B MICOS10 SPATA18 ACOT2 NDUFV3

Column: Table_1.xlsx-Sheet4-Unnamed_84
Caption: sets related to mitochondria and 1571 unique genes were ultimately screened as Mito-RGs ( **Supplementary Table 1**)  Click here for additional data file
Genes (7): HTD2 MT-ATP6 COX4I1 MT-ND2 CKMT2 PDE12 ATP5F1A

Column: Table_1.xlsx-Sheet4-Unnamed_85
Caption: sets related to mitochondria and 1571 unique genes were ultimately screened as Mito-RGs ( **Supplementary Table 1**)  Click here for additional data file
Genes (7): COX5B MT-ND3 MT-ATP8 PRIMPOL YWHAQ MIMS2 ATP5F1B

Column: Table_1.xlsx-Sheet4-Unnamed_86
Caption: sets related to mitochondria and 1571 unique genes were ultimately screened as Mito-RGs ( **Supplementary Table 1**)  Click here for additional data file
Genes (7): AK4 ATP5F1C MT-CO1 UQCR11 SLC9B2 COX20 MT-ND4

Column: Table_1.xlsx-Sheet4-Unnamed_87
Caption: sets related to mitochondria and 1571 unique genes were ultimately screened as Mito-RGs ( **Supplementary Table 1**)  Click here for additional data file
Genes (7): COX6A1 MT-ND4L ACSM1 MT-CYB ERBB4 RAB32 PAM16

Column: Table_1.xlsx-Sheet4-Unnamed_88
Caption: sets related to mitochondria and 1571 unique genes were ultimately screened as Mito-RGs ( **Supplementary Table 1**)  Click here for additional data file
Genes (7): IMMT MT-ND5 TOP1MT COX6A2 MT-ND1 ETFA NDUFA13

Column: Table_1.xlsx-Sheet4-Unnamed_89
Caption: sets related to mitochondria and 1571 unique genes were ultimately screened as Mito-RGs ( **Supplementary Table 1**)  Click here for additional data file
Genes (7): MT-ND2 ETFB SDS MTX1 COX6B1 MRPL53 NDUFAF1

Column: Table_1.xlsx-Sheet4-Unnamed_90
Caption: sets related to mitochondria and 1571 unique genes were ultimately screened as Mito-RGs ( **Supplementary Table 1**)  Click here for additional data file
Genes (7): ALAS1 NDUFA1 SLC27A3 MRPL54 MT-ND3 ATP5F1D ATPSCKMT

Column: Table_1.xlsx-Sheet4-Unnamed_91
Caption: sets related to mitochondria and 1571 unique genes were ultimately screened as Mito-RGs ( **Supplementary Table 1**)  Click here for additional data file
Genes (7): ATP5F1E THEM4 ETFDH GRPEL2 LIAS NDUFA2 MT-ND4

Column: Table_1.xlsx-Sheet4-Unnamed_92
Caption: sets related to mitochondria and 1571 unique genes were ultimately screened as Mito-RGs ( **Supplementary Table 1**)  Click here for additional data file
Genes (7): COX6C MT-ND4L NDUFA3 CHCHD1 ALAS2 ATP5PB TDRKH

Column: Table_1.xlsx-Sheet4-Unnamed_93
Caption: sets related to mitochondria and 1571 unique genes were ultimately screened as Mito-RGs ( **Supplementary Table 1**)  Click here for additional data file
Genes (7): COX7A1 ALDH2 SFXN2 ATP5MC1 RIPK3 MT-ND5 COXFA4

Column: Table_1.xlsx-Sheet4-Unnamed_94
Caption: sets related to mitochondria and 1571 unique genes were ultimately screened as Mito-RGs ( **Supplementary Table 1**)  Click here for additional data file
Genes (7): MTX1 ALDH1B1 DEPP1 COX7A2 NDUFA5 ATP5MC2 CLU

Column: Table_1.xlsx-Sheet4-Unnamed_95
Caption: sets related to mitochondria and 1571 unique genes were ultimately screened as Mito-RGs ( **Supplementary Table 1**)  Click here for additional data file
Genes (6): ATP5MC3 MRPL21 NDUFA6 NDUFA1 TRIM31 SFXN4

Column: Table_1.xlsx-Sheet4-Unnamed_96
Caption: sets related to mitochondria and 1571 unique genes were ultimately screened as Mito-RGs ( **Supplementary Table 1**)  Click here for additional data file
Genes (7): NDUFA7 ATP5ME LRRK2 COX7B FDX1 NDUFA2 TPPP

Column: Table_1.xlsx-Sheet4-Unnamed_97
Caption: sets related to mitochondria and 1571 unique genes were ultimately screened as Mito-RGs ( **Supplementary Table 1**)  Click here for additional data file
Genes (7): COX7C NDUFA3 FDXR NDUFA8 MRPL52 HIBADH ATP5PF

Column: Table_1.xlsx-Sheet4-Unnamed_98
Caption: sets related to mitochondria and 1571 unique genes were ultimately screened as Mito-RGs ( **Supplementary Table 1**)  Click here for additional data file
Genes (7): FECH ATP5PO COX8A COXFA4 ISCA2 CAPN10 NDUFA9

Column: Table_1.xlsx-Sheet4-Unnamed_99
Caption: sets related to mitochondria and 1571 unique genes were ultimately screened as Mito-RGs ( **Supplementary Table 1**)  Click here for additional data file
Genes (7): SDHAF4 SLC25A29 NDUFA10 NUDT6 NDUFB11 FH NDUFA5

Column: Table_1.xlsx-Sheet4-Unnamed_100
Caption: sets related to mitochondria and 1571 unique genes were ultimately screened as Mito-RGs ( **Supplementary Table 1**)  Click here for additional data file
Genes (7): NDUFAB1 ABCB8 CHCHD3 COX10 HYKK FASTKD2 NDUFA6

Column: Table_1.xlsx-Sheet4-Unnamed_101
Caption: sets related to mitochondria and 1571 unique genes were ultimately screened as Mito-RGs ( **Supplementary Table 1**)  Click here for additional data file
Genes (7): AKAP10 ACSM2A DHX30 MCUB NDUFB1 NDUFA7 COX11

Column: Table_1.xlsx-Sheet4-Unnamed_102
Caption: sets related to mitochondria and 1571 unique genes were ultimately screened as Mito-RGs ( **Supplementary Table 1**)  Click here for additional data file
Genes (7): MRPL3 FOXO3 EARS2 NDUFA8 NDUFB2 DMAC2 COX15

Column: Table_1.xlsx-Sheet4-Unnamed_103
Caption: sets related to mitochondria and 1571 unique genes were ultimately screened as Mito-RGs ( **Supplementary Table 1**)  Click here for additional data file
Genes (7): NDUFB3 MRPL10 FOXRED1 POLG2 MRPS27 NDUFA9 CPOX

Column: Table_1.xlsx-Sheet4-Unnamed_104
Caption: sets related to mitochondria and 1571 unique genes were ultimately screened as Mito-RGs ( **Supplementary Table 1**)  Click here for additional data file
Genes (7): PMPCA CPS1 NDUFA10 CA5B DNAJC11 MIEF2 NDUFB4

Column: Table_1.xlsx-Sheet4-Unnamed_105
Caption: sets related to mitochondria and 1571 unique genes were ultimately screened as Mito-RGs ( **Supplementary Table 1**)  Click here for additional data file
Genes (7): NDUFAB1 NDUFB5 LARS2 CPT1A COX6B2 AGK SP140

Column: Table_1.xlsx-Sheet4-Unnamed_106
Caption: sets related to mitochondria and 1571 unique genes were ultimately screened as Mito-RGs ( **Supplementary Table 1**)  Click here for additional data file
Genes (7): CPT1B NDUFA12 SIRT5 NDUFB1 MICOS13 NDUFB6 RDH13

Column: Table_1.xlsx-Sheet4-Unnamed_107
Caption: sets related to mitochondria and 1571 unique genes were ultimately screened as Mito-RGs ( **Supplementary Table 1**)  Click here for additional data file
Genes (7): NDUFB7 CPT1C CPT2 NDUFB2 COXFA4L2 SIRT4 FDX2

Column: Table_1.xlsx-Sheet4-Unnamed_108
Caption: sets related to mitochondria and 1571 unique genes were ultimately screened as Mito-RGs ( **Supplementary Table 1**)  Click here for additional data file
Genes (7): WDR93 NDUFB3 NDUFB8 SIRT3 NDUFAF6 HOGA1 NDUFA11

Column: Table_1.xlsx-Sheet4-Unnamed_109
Caption: sets related to mitochondria and 1571 unique genes were ultimately screened as Mito-RGs ( **Supplementary Table 1**)  Click here for additional data file
Genes (7): BCS1L NDUFB9 LETM2 MLYCD NDUFB4 PNKP CNP

Column: Table_1.xlsx-Sheet4-Unnamed_110
Caption: sets related to mitochondria and 1571 unique genes were ultimately screened as Mito-RGs ( **Supplementary Table 1**)  Click here for additional data file
Genes (7): SDHA NDUFB10 NDUFB5 CRAT CNR1 MTFR2 TDRD7

Column: Table_1.xlsx-Sheet4-Unnamed_111
Caption: sets related to mitochondria and 1571 unique genes were ultimately screened as Mito-RGs ( **Supplementary Table 1**)  Click here for additional data file
Genes (7): NAXE NDUFC1 ATF2 PARK7 SDHB NDUFB6 HARS2

Column: Table_1.xlsx-Sheet4-Unnamed_112
Caption: sets related to mitochondria and 1571 unique genes were ultimately screened as Mito-RGs ( **Supplementary Table 1**)  Click here for additional data file
Genes (7): SDHC NDUFB7 APOOL ETHE1 NDUFC2 GPN1 MRPL55

Column: Table_1.xlsx-Sheet4-Unnamed_113
Caption: sets related to mitochondria and 1571 unique genes were ultimately screened as Mito-RGs ( **Supplementary Table 1**)  Click here for additional data file
Genes (7): MTERF4 SDHD PHB2 NDUFB8 FUNDC1 ISCU NDUFS1

Column: Table_1.xlsx-Sheet4-Unnamed_114
Caption: sets related to mitochondria and 1571 unique genes were ultimately screened as Mito-RGs ( **Supplementary Table 1**)  Click here for additional data file
Genes (7): ACOT7 NDUFS2 FPGS BRI3BP NDUFB9 SNCA DNAJC19

Column: Table_1.xlsx-Sheet4-Unnamed_115
Caption: sets related to mitochondria and 1571 unique genes were ultimately screened as Mito-RGs ( **Supplementary Table 1**)  Click here for additional data file
Genes (7): NDUFS3 CHCHD4 NDUFB10 SPG7 TUSC2 ROMO1 ARL2BP

Column: Table_1.xlsx-Sheet4-Unnamed_116
Caption: sets related to mitochondria and 1571 unique genes were ultimately screened as Mito-RGs ( **Supplementary Table 1**)  Click here for additional data file
Genes (7): PDSS1 UQCRB NDUFC1 NDUFV1 SLC25A10 AZIN2 TAMM41

Column: Table_1.xlsx-Sheet4-Unnamed_117
Caption: sets related to mitochondria and 1571 unique genes were ultimately screened as Mito-RGs ( **Supplementary Table 1**)  Click here for additional data file
Genes (7): NDUFS4 UQCRC1 NDUFC2 ACOT9 TXNRD3 SPATA18 SLC25A52

Column: Table_1.xlsx-Sheet4-Unnamed_118
Caption: sets related to mitochondria and 1571 unique genes were ultimately screened as Mito-RGs ( **Supplementary Table 1**)  Click here for additional data file
Genes (7): UQCRC2 LACTB NDUFS1 NDUFS5 AIFM3 FXN COX4I1

Column: Table_1.xlsx-Sheet4-Unnamed_119
Caption: sets related to mitochondria and 1571 unique genes were ultimately screened as Mito-RGs ( **Supplementary Table 1**)  Click here for additional data file
Genes (7): ETFBKMT UQCRFS1 SLC25A25 NDUFS2 NDUFS6 DUSP18 COX5B

Column: Table_1.xlsx-Sheet4-Unnamed_120
Caption: sets related to mitochondria and 1571 unique genes were ultimately screened as Mito-RGs ( **Supplementary Table 1**)  Click here for additional data file
Genes (7): GPAT2 NDUFS3 NDUFS8 SLC9B2 CIDEA PRDX5 UQCRH

Column: Table_1.xlsx-Sheet4-Unnamed_121
Caption: sets related to mitochondria and 1571 unique genes were ultimately screened as Mito-RGs ( **Supplementary Table 1**)  Click here for additional data file
Genes (7): TXN2 NADK2 PTPMT1 NDUFV1 UQCC3 NDUFV2 CYB5A

Column: Table_1.xlsx-Sheet4-Unnamed_122
Caption: sets related to mitochondria and 1571 unique genes were ultimately screened as Mito-RGs ( **Supplementary Table 1**)  Click here for additional data file
Genes (7): NDUFV3 NDUFS4 VASN SLC25A48 APOO COX6A1 MTHFD1L

Column: Table_1.xlsx-Sheet4-Unnamed_123
Caption: sets related to mitochondria and 1571 unique genes were ultimately screened as Mito-RGs ( **Supplementary Table 1**)  Click here for additional data file
Genes (7): OPA1 NDUFS5 CYC1 NUDT13 COX6A2 GRPEL1 OMA1

Column: Table_1.xlsx-Sheet4-Unnamed_124
Caption: sets related to mitochondria and 1571 unique genes were ultimately screened as Mito-RGs ( **Supplementary Table 1**)  Click here for additional data file
Genes (7): SLC25A26 PARS2 NDUFS6 IMMP2L ATP5F1A PRELID2 COX6B1

Column: Table_1.xlsx-Sheet4-Unnamed_125
Caption: sets related to mitochondria and 1571 unique genes were ultimately screened as Mito-RGs ( **Supplementary Table 1**)  Click here for additional data file
Genes (7): REXO2 CYP1A1 CHCHD6 OXA1L ATPSCKMT NDUFS8 MALSU1

Column: Table_1.xlsx-Sheet4-Unnamed_126
Caption: sets related to mitochondria and 1571 unique genes were ultimately screened as Mito-RGs ( **Supplementary Table 1**)  Click here for additional data file
Genes (7): ATP5F1B PTCD1 CKMT1B COXFA4L3 CYP2E1 GRPEL2 NDUFV2

Column: Table_1.xlsx-Sheet4-Unnamed_127
Caption: sets related to mitochondria and 1571 unique genes were ultimately screened as Mito-RGs ( **Supplementary Table 1**)  Click here for additional data file
Genes (7): POLDIP2 NDUFV3 TMEM65 COX4I2 CKMT2 ATP5F1C COX6C

Column: Table_1.xlsx-Sheet4-Unnamed_128
Caption: sets related to mitochondria and 1571 unique genes were ultimately screened as Mito-RGs ( **Supplementary Table 1**)  Click here for additional data file
Genes (6): ATP5F1A COX7A1 MTG2 MIMS2 ATP5MK COQ6

Column: Table_1.xlsx-Sheet4-Unnamed_129
Caption: sets related to mitochondria and 1571 unique genes were ultimately screened as Mito-RGs ( **Supplementary Table 1**)  Click here for additional data file
Genes (6): FIS1 ATP5F1B COX7A2 COX20 MCU CYP11A1

Column: Table_1.xlsx-Sheet4-Unnamed_130
Caption: sets related to mitochondria and 1571 unique genes were ultimately screened as Mito-RGs ( **Supplementary Table 1**)  Click here for additional data file
Genes (6): CYP11B1 HIBCH ACSM1 ATP5F1C TIMM29 PAM16

Column: Table_1.xlsx-Sheet4-Unnamed_131
Caption: sets related to mitochondria and 1571 unique genes were ultimately screened as Mito-RGs ( **Supplementary Table 1**)  Click here for additional data file
Genes (7): MRPS16 NDUFA13 CYP11B2 COX7B DMAC1 ERAL1 TOP1MT

Column: Table_1.xlsx-Sheet4-Unnamed_132
Caption: sets related to mitochondria and 1571 unique genes were ultimately screened as Mito-RGs ( **Supplementary Table 1**)  Click here for additional data file
Genes (7): MRPS18C MRPL53 NDUFAF1 COX7C CYP24A1 SMDT1 GCDH

Column: Table_1.xlsx-Sheet4-Unnamed_133
Caption: sets related to mitochondria and 1571 unique genes were ultimately screened as Mito-RGs ( **Supplementary Table 1**)  Click here for additional data file
Genes (7): COQ4 CYP27A1 BLOC1S1 COX8A MRPL54 TIMM50 PAM16

Column: Table_1.xlsx-Sheet4-Unnamed_134
Caption: sets related to mitochondria and 1571 unique genes were ultimately screened as Mito-RGs ( **Supplementary Table 1**)  Click here for additional data file
Genes (7): CYP27B1 COX5A COX16 GCSH MRPL2 AGAP2 SDHAF4

Column: Table_1.xlsx-Sheet4-Unnamed_135
Caption: sets related to mitochondria and 1571 unique genes were ultimately screened as Mito-RGs ( **Supplementary Table 1**)  Click here for additional data file
Genes (7): MRPL46 THEM4 MRPL4 ATP5F1D COX10 DAO ATP5MF

Column: Table_1.xlsx-Sheet4-Unnamed_136
Caption: sets related to mitochondria and 1571 unique genes were ultimately screened as Mito-RGs ( **Supplementary Table 1**)  Click here for additional data file
Genes (7): ATP5F1E CHCHD1 COX11 TRUB2 ATP5MJ NDUFA13 DDX3X

Column: Table_1.xlsx-Sheet4-Unnamed_137
Caption: sets related to mitochondria and 1571 unique genes were ultimately screened as Mito-RGs ( **Supplementary Table 1**)  Click here for additional data file
Genes (6): SFXN2 ATP5PB MRPS7 ACAD8 TIMM8A COX15

Column: Table_1.xlsx-Sheet4-Unnamed_138
Caption: sets related to mitochondria and 1571 unique genes were ultimately screened as Mito-RGs ( **Supplementary Table 1**)  Click here for additional data file
Genes (6): COX7B2 PPA2 CPOX NDUFAF1 PDZD8 ARMCX3

Column: Table_1.xlsx-Sheet4-Unnamed_139
Caption: sets related to mitochondria and 1571 unique genes were ultimately screened as Mito-RGs ( **Supplementary Table 1**)  Click here for additional data file
Genes (6): CPS1 DHODH CLU MRPS2 ATP5MC1 GLS2

Column: Table_1.xlsx-Sheet4-Unnamed_140
Caption: sets related to mitochondria and 1571 unique genes were ultimately screened as Mito-RGs ( **Supplementary Table 1**)  Click here for additional data file
Genes (6): MRPL37 MPC1 CYB5R3 CPT1A CLIC1 DIMT1

Column: Table_1.xlsx-Sheet4-Unnamed_141
Caption: sets related to mitochondria and 1571 unique genes were ultimately screened as Mito-RGs ( **Supplementary Table 1**)  Click here for additional data file
Genes (6): SFXN4 ATP5MC2 MRPL51 GLDC CPT1B DMPK

Column: Table_1.xlsx-Sheet4-Unnamed_142
Caption: sets related to mitochondria and 1571 unique genes were ultimately screened as Mito-RGs ( **Supplementary Table 1**)  Click here for additional data file
Genes (6): ATP5MC3 CLN3 MCAT CPT2 MRPL30 DTYMK

Column: Table_1.xlsx-Sheet4-Unnamed_143
Caption: sets related to mitochondria and 1571 unique genes were ultimately screened as Mito-RGs ( **Supplementary Table 1**)  Click here for additional data file
Genes (6): COQ3 NDUFAF6 LRRK2 PGAM5 MRPL27 GLS

Column: Table_1.xlsx-Sheet4-Unnamed_144
Caption: sets related to mitochondria and 1571 unique genes were ultimately screened as Mito-RGs ( **Supplementary Table 1**)  Click here for additional data file
Genes (6): ATP5ME ADHFE1 GLUD1 HIGD2A ATP5F1D IFI27L1

Column: Table_1.xlsx-Sheet4-Unnamed_145
Caption: sets related to mitochondria and 1571 unique genes were ultimately screened as Mito-RGs ( **Supplementary Table 1**)  Click here for additional data file
Genes (6): MRPL52 ATP5PF LETM2 AMT MRPL35 IMMP1L

Column: Table_1.xlsx-Sheet4-Unnamed_146
Caption: sets related to mitochondria and 1571 unique genes were ultimately screened as Mito-RGs ( **Supplementary Table 1**)  Click here for additional data file
Genes (6): SLC25A3 GOT2 LDHD ISCA2 MRPS17 CRAT

Column: Table_1.xlsx-Sheet4-Unnamed_147
Caption: sets related to mitochondria and 1571 unique genes were ultimately screened as Mito-RGs ( **Supplementary Table 1**)  Click here for additional data file
Genes (6): SLC25A29 DHFR2 CREB1 ATP5F1E THEM5 ATP5PO

Column: Table_1.xlsx-Sheet4-Unnamed_148
Caption: sets related to mitochondria and 1571 unique genes were ultimately screened as Mito-RGs ( **Supplementary Table 1**)  Click here for additional data file
Genes (6): ATP5PB GDAP1 MTFMT RPUSD3 ATF2 PLD6

Column: Table_1.xlsx-Sheet4-Unnamed_149
Caption: sets related to mitochondria and 1571 unique genes were ultimately screened as Mito-RGs ( **Supplementary Table 1**)  Click here for additional data file
Genes (6): ENDOG ATP5MC1 NDUFB11 GPX1 APOOL CCR7

Column: Table_1.xlsx-Sheet4-Unnamed_150
Caption: sets related to mitochondria and 1571 unique genes were ultimately screened as Mito-RGs ( **Supplementary Table 1**)  Click here for additional data file
Genes (6): SLC25A43 FUNDC1 PDK1 HYKK TOMM7 MRPS28

Column: Table_1.xlsx-Sheet4-Unnamed_151
Caption: sets related to mitochondria and 1571 unique genes were ultimately screened as Mito-RGs ( **Supplementary Table 1**)  Click here for additional data file
Genes (6): CHCHD3 PDK2 AK2 ACSM2A MRPS18B BRI3BP

Column: Table_1.xlsx-Sheet4-Unnamed_152
Caption: sets related to mitochondria and 1571 unique genes were ultimately screened as Mito-RGs ( **Supplementary Table 1**)  Click here for additional data file
Genes (6): EPHA4 MRPL48 EARS2 TMEM70 ROMO1 MRPL42

Column: Table_1.xlsx-Sheet4-Unnamed_153
Caption: sets related to mitochondria and 1571 unique genes were ultimately screened as Mito-RGs ( **Supplementary Table 1**)  Click here for additional data file
Genes (6): PABPC5 MRPL13 PPOX MRPS33 MTLN MRPL10

Column: Table_1.xlsx-Sheet4-Unnamed_154
Caption: sets related to mitochondria and 1571 unique genes were ultimately screened as Mito-RGs ( **Supplementary Table 1**)  Click here for additional data file
Genes (6): WDR81 MRPL18 ATP5MC2 ETFDH ACSM6 MCUB

Column: Table_1.xlsx-Sheet4-Unnamed_155
Caption: sets related to mitochondria and 1571 unique genes were ultimately screened as Mito-RGs ( **Supplementary Table 1**)  Click here for additional data file
Genes (5): NR3C1 ALAS2 DMAC2 CS ATP5MC3

Column: Table_1.xlsx-Sheet4-Unnamed_156
Caption: sets related to mitochondria and 1571 unique genes were ultimately screened as Mito-RGs ( **Supplementary Table 1**)  Click here for additional data file
Genes (6): ATP5ME ANKZF1 MIEF2 SLC25A10 ABCD1 MRPL15

Column: Table_1.xlsx-Sheet4-Unnamed_157
Caption: sets related to mitochondria and 1571 unique genes were ultimately screened as Mito-RGs ( **Supplementary Table 1**)  Click here for additional data file
Genes (6): ACSL1 SLC25A52 ATP5PF MRPL22 MIMS1 RHOT1

Column: Table_1.xlsx-Sheet4-Unnamed_158
Caption: sets related to mitochondria and 1571 unique genes were ultimately screened as Mito-RGs ( **Supplementary Table 1**)  Click here for additional data file
Genes (6): ATP5PO AIFM3 ACSL3 COX6B2 SYNJ2BP DNAJC15

Column: Table_1.xlsx-Sheet4-Unnamed_159
Caption: sets related to mitochondria and 1571 unique genes were ultimately screened as Mito-RGs ( **Supplementary Table 1**)  Click here for additional data file
Genes (6): MICOS13 SLC25A5 DUSP18 MRPL39 ACSL4 FOXRED1

Column: Table_1.xlsx-Sheet4-Unnamed_160
Caption: sets related to mitochondria and 1571 unique genes were ultimately screened as Mito-RGs ( **Supplementary Table 1**)  Click here for additional data file
Genes (6): MFN1 MRPL21 POLG CPT1C GPAT2 GRSF1

Column: Table_1.xlsx-Sheet4-Unnamed_161
Caption: sets related to mitochondria and 1571 unique genes were ultimately screened as Mito-RGs ( **Supplementary Table 1**)  Click here for additional data file
Genes (6): DNAJC11 GSR SPATA19 POLRMT CYB5A NLRP5

Column: Table_1.xlsx-Sheet4-Unnamed_162
Caption: sets related to mitochondria and 1571 unique genes were ultimately screened as Mito-RGs ( **Supplementary Table 1**)  Click here for additional data file
Genes (6): GSTZ1 MRPS21 PPM1K ABCB7 NDUFA11 COA1

Column: Table_1.xlsx-Sheet4-Unnamed_163
Caption: sets related to mitochondria and 1571 unique genes were ultimately screened as Mito-RGs ( **Supplementary Table 1**)  Click here for additional data file
Genes (6): MRPL50 CNP MICU2 SLC25A48 AGK PYCR2

Column: Table_1.xlsx-Sheet4-Unnamed_164
Caption: sets related to mitochondria and 1571 unique genes were ultimately screened as Mito-RGs ( **Supplementary Table 1**)  Click here for additional data file
Genes (6): CNR1 FDXR CYC1 DMGDH NDUFB11 CISD1

Column: Table_1.xlsx-Sheet4-Unnamed_165
Caption: sets related to mitochondria and 1571 unique genes were ultimately screened as Mito-RGs ( **Supplementary Table 1**)  Click here for additional data file
Genes (6): ADH5 TOMM7 NDUFA12 MRM2 FECH PRELID2

Column: Table_1.xlsx-Sheet4-Unnamed_166
Caption: sets related to mitochondria and 1571 unique genes were ultimately screened as Mito-RGs ( **Supplementary Table 1**)  Click here for additional data file
Genes (6): CHCHD3 FGR COXFA4L2 NAXE CYP1A1 HSD17B10

Column: Table_1.xlsx-Sheet4-Unnamed_167
Caption: sets related to mitochondria and 1571 unique genes were ultimately screened as Mito-RGs ( **Supplementary Table 1**)  Click here for additional data file
Genes (6): MFF MRPL55 MLXIP HAGH TRMT10C CYP2E1

Column: Table_1.xlsx-Sheet4-Unnamed_168
Caption: sets related to mitochondria and 1571 unique genes were ultimately screened as Mito-RGs ( **Supplementary Table 1**)  Click here for additional data file
Genes (6): TRAK1 WDR93 TMEM65 HADHA CMPK2 MRPL16

Column: Table_1.xlsx-Sheet4-Unnamed_169
Caption: sets related to mitochondria and 1571 unique genes were ultimately screened as Mito-RGs ( **Supplementary Table 1**)  Click here for additional data file
Genes (5): FOXO3 HADHB MCUB MTERF4 TOMM22

Column: Table_1.xlsx-Sheet4-Unnamed_170
Caption: sets related to mitochondria and 1571 unique genes were ultimately screened as Mito-RGs ( **Supplementary Table 1**)  Click here for additional data file
Genes (6): COQ8A HADH CYP11A1 SARM1 DNAJC19 MRPL20

Column: Table_1.xlsx-Sheet4-Unnamed_171
Caption: sets related to mitochondria and 1571 unique genes were ultimately screened as Mito-RGs ( **Supplementary Table 1**)  Click here for additional data file
Genes (6): MRPS27 BAK1 HMGCL DMAC2 CYP11B1 CHCHD4
